Gene lists read by software from the paper's tables and supplementary files (Rummagene). Names were converted to human gene symbols, whatever the organism studied; row order is not kept.

Genes (865): TFDP2 ECE2 CDR2 PRKD1 SLC5A8 RPE SORCS1 SLCO2A1 SOCS2 DOCK6 PTPRN2 SLC17A6 FMNL3 RASGRP1 MEGF9 CPLX1 STRBP LPCAT4 CLMB ANXA4 FGD4 SRSF7 BCL6 CDK6 FAM162B DSCAM AMPH SNRPN SCN3B HOPX SUSD4 ATP8B4 RERG PLD5 PRAG1 CAMKMT GLDN STC2 OLFM1 SH3RF1 CEND1 ERC2 SCN4B GULP1 BEND6 SNCG RIF1 SEZ6L ZNF385B MYO1B NPTX2 SLC4A3 GABRA3 FNBP1L RIMS3 TRPC5 CAMK2N1 ADAMTS19 SLC22A10 ZDHHC23 SLC8A2 DCC FOCAD EPB41L4A NXNL2 DENND1B FOXN3 GOT1 PTPRT SLC7A14 C1orf115 SLC25A12 ASB18 CDH13 CACNA1E MTCL1 CNTNAP3 GAREM1 MAML3 CHST8 GALNTL6 ST6GAL2 PDE8A TG TRIM2 NRP1 MAN1A1 CPVL TOX2 KCNH4 HSD11B1 CUX2 CORO1C STXBP5L NAALAD2 ZNF804B PLCL1 DAB2IP NRG3 IL7 GREB1 FOXP2 IMMP2L LINC02798 SPSB4 KCNA4 APBA2 SLCO3A1 IGFBP2 KLHL32 GMCL1 NR2F1 ANKUB1 BICD1 SEZ6L2 ABAT KCNMB2 TBC1D4 ST6GALNAC5 PRR16 SLC45A4 PDIA6 ONECUT1 ST6GALNAC3 ARPP19 PDE1C RPS6KA5 DHRS3 KAZN RAPGEF5 FILIP1L BCL2 SLC26A4 SYT17 ZDHHC22 LRP1B DCX WFDC1 TMEM244 CTTN GNG4 SYT12 ESRRG ETV5 SLC22A24 OR3A2 SGPP2 FAM135B LHX2 PDZRN4 LIG1 GRB14 MITF EPHA3 ITGA8 GRAMD1B ADK PTCHD4 RUNX1T1 EFHC2 MFF PEX5L PPFIBP1 LNX1 IGFBP5 EDIL3 DYSF HS3ST2 CCDC192 PDE9A PLA2R1 TRPM2 RSPO2 PAM PLXNA2 KCNJ15 RASSF5 BRINP1 PPP1R14C TSHZ3 DGKH LRTM1 SEMA6D RANBP17 GABRQ ATP10D LRRN2 IGSF21 SLC24A4 CAMK4 NPTXR NRG1 PTH2R ZNF189 LRRC2 GRID2 KCNG1 MYO1E MAST4 CACNB2 CCDC14 OSCAR CFAP221 RAB3C SLC16A10 SH3GL3 HCN1 AACS PALD1 TP53I11 SAT2 MMP16 RHBDL3 XKR4 ITGB8 C2CD2 CFAP54 PTPRF SLC6A11 CBR4 NDRG4 RASGEF1B ANO6 DCLK1 EPB41L4B TSHZ2 DNAH14 DACH1 TGFBR3 KCNIP2 BMAL2 FEZF2 THEMIS KCNA2 EPDR1 SPATC1 PLCH2 CSN1S1 SHISA9 TMEFF1 ABHD12B DIAPH2 ASGR2 SMYD3 BAALC TSPAN14 RELL2 BCL11B JAG1 CTBP2 ARHGAP5 LIMCH1 CCDC91 CLIC6 TNFRSF19 GNA14 ASIC2 CYRIB PDE7B HOOK2 INSYN2B CCDC171 CCBE1 NALF1 PLCH1 SHISA8 CADM1 MIA2 CABP1 PAK5 VPS13D FAP PALMD ARHGAP18 SCN9A OVCH1 SAMD4A PTPN9 TMTC2 LIN28B SYNPO2 POC1B PIP5K1B GNAL PPARGC1A SLC4A8 PRKG1 HTR4 CACNA1H CDH22 MGAT4C ASAH1 KLHL25 CRTAC1 POU6F2 UNC13A MTHFD2L ADAM28 SNX24 PTPRS PPM1E EPM2A ABCB11 SEMA3A CTNNAL1 KLHL4 PID1 CNTN3 REEP5 RAMP1 MTSS1 IL12RB2 PTCHD1 CEMIP B3GLCT SRGAP3 KLHL3 MACROD2 HDAC9 STK39 ZNF704 KCNQ1 RBM20 DRC11 SRRM4 COL12A1 KCNH1 GLP2R DYNC1I1 DPF3 LDLRAD3 TMTC4 ECM1 TAFA2 PDZRN3 TMEM44 SPHKAP FRMPD4 MKX CAMK1D KLHL2 MGAT5B SPATS2L RYK CACNA2D3 CHL1 BHLHE40 PAPSS1 COL21A1 BBS9 VASH2 PCP4L1 EBF4 SH3BGRL2 PPEF1 SMIM8 PTPRM HS6ST1 TNNT2 LUZP1 TCIM B3GALT5 DTNB GRIK1 LIFR PRICKLE1 ANGPT1 NDST3 CHPT1 COL6A1 ATP5MC1 ELMO1 ENTREP2 EPHA6 SH3PXD2A KCTD8 PRSS48 FSTL4 PRKCE EFNA5 PDLIM3 NLGN1 DSCAML1 AMOT RPS6KA2 SANBR STOX2 KCNC2 TMEM132B SEMA6A ATP2B2 ASCC3 OSBPL8 ATP10B CRYM VWA5A GRIA1 GAS2 VSTM2L ERG SLC35F1 SORL1 RAB37 PC TPRG1 BCO2 LAMA4 SPATA22 PLEKHG1 RSPO3 TRMT9B SPON1 QKI NDRG3 CCND1 VAMP1 NCALD SLC2A12 ADAMTS8 CTNNA3 UNC5D CKMT1B CAMKK1 CAV2 PNKD TMEM132E SMS ERC1 LCORL PTPN2 ERICH1 RIT2 IGSF5 LMO7 NAP1L1 ADAMTS3 ARNT2 CCK PCDH9 ZNF438 ASTN2 ANKRD18A IQSEC1 COL27A1 FAT3 TMEM196 PDE4B POLR3G PTGFRN ST3GAL1 PSME4 ARL4A MTURN TEX2 FZD6 CEP85L NEGR1 HTR2C CDHR3 PDE1B KLHL14 GPR83 AIFM3 MAN1C1 TAFA1 ANO4 NECTIN3 SCN1A HYCC1 BTG3 NTRK3 HTR2A SV2C NECAB2 SCG2 NEBL PCNX2 ZNG1E CD99L2 TRIM36 PLXDC1 MOSMO KCNIP1 SFRP4 GPRIN3 TYRO3 OXR1 FRMD4A SYT2 CBLN4 PLA2G4A ITGA7 COL5A3 CFAP299 KCNH5 C2orf72 RGS4 CCDC85A TIGAR MOXD1 SNED1 PDGFD SEC16B MPPED1 CEBPD GRID1 IQCJ-SCHIP1 NPAS3 GABRA2 DGKE SORBS2 SGK1 CDH7 RYR3 HIVEP1 SLC35F2 SPARC GAB1 CABLES1 OPRD1 ARHGAP20 CUBN NEURL1B NOL4 EIF2AK3 RBFOX3 CNTNAP4 PTPRK PCSK1 FAM81A FHIP1A SEMA3D WDFY2 TBC1D1 IGLON5 NCK2 ALPK1 SCPEP1 ANKRD6 PLCL2 UTRN ASAP2 TMEM117 ACACA DLGAP1 PIK3R3 LIN7A CDH2 KATNAL2 MAP1B PLXND1 PCSK6 RIMS1 ECE1 SLC2A13 FYB2 DLC1 DPP6 ATP6V1C2 RREB1 PTPN3 PRELID2 SLC47A1 DOK5 GALNT18 TMTC1 TOX UVRAG DAW1 AKAP12 PTMA MEF2A GOLGB1 BMP2K ITGA4 NPTX1 NOVA1 NRSN1 EYA4 RAP2A STIM2 MAOB MSRB3 USH2A NEK10 VWC2L CNTNAP2 POU3F1 CACNA2D2 PAPPA TRHDE PIP4K2A ARL6 KSR2 ATP1A3 PAK3 ANXA6 EPHA4 SLC8A1 PDE10A EPHA7 SLC39A10 SEZ6 SFMBT2 MARCKS LRRTM3 GRIA3 SYTL2 ISLR2 TMEM14A MSI2 UGGT2 GRIN3A STMN2 MGST3 SLC22A9 SNX25 HOMER1 AFG1L CFAP46 GPLD1 PPP4R4 ITPRID2 COL7A1 RORB B3GAT1 PARD3 NFIB PCDH19 INPP1 GNAS CYP1B1 NHSL2 PEPD GPC5 KLHL29 SPATA7 C17orf100 FSTL5 CHRM2 RAB8B PPP1R16B FREM2 BICC1 SLC39A11 SPATA6 KIAA1958 SRPK1 SGCD VEGFA CA10 CCNG2 CDH12 NTM FRAS1 GPR161 MEIS2 ALCAM NREP SLIT2 ELAVL4 LHFPL6 RYR2 MAP2K5 CLEC16A BMPER KCNN2 PRUNE2 NYAP2 GOLIM4 FGFR1OP2 RGMA RNF24 KCTD16 NDRG1 CHSY3 TLCD4 ZNF608 RASA3 NEFH HS6ST3 TNIK MEGF11 ANKRD29 FGF5 NEFM PRKCG LPP FAM234B COTL1 CPNE5 TUBB3 SSTR2 NCKAP5 HPCAL1 HRH1 SULF2 GRM8 SEMA5B ATP1B1 UNC80 CCSAP ESYT2 SRGAP2 MYO16 KLHL1 CNIH3 GFRA1 GDF10 PBX1 SSBP3 NAB1 CHRM3 PTPRG VWA3A CAMK2D PLCXD3 ATP2C2 ASAP1 NSF SORCS2 PRSS23 CNTNAP5 TMEM163 CA4 LRFN2 HADHB ACVR1C WDR91 ADGRV1 LDAF1 DPYD SLIT3 PIK3C2B THSD7A KCNH7 SOX5 CAMK2G ANKRD30B CDH9 NRIP3 ALDH1A1 NT5DC1 GRIK2 DNAI1 UNC13B PRKAA2 CRYBG3 STAC2 MYO9B HAPLN4 PPP1R9A SWAP70 FRY CARMIL1 ANKDD1B ATP1A1 VAT1L COL24A1 RXFP1 ITGA6 RFTN1 CMTM8 SREBF2 ATP10A CAPRIN2 KHDRBS3 ADAMTSL3 ANKDD1A MMD ST8SIA1 IL1RAPL2 PELI2 STUM TIAM1 ROBO2 KANSL1L KCNN1 LRRK1 MYH9 TRIM54 ATP11B OSBPL1A FASTKD1 C11orf97 ACSL6 DCHS2 DPP10 DYNC2I1 MET ZDHHC14 CUX1 ARHGEF3 CORO6 DISP3 SOS1 FAM13A GLCE MAGI1 RASGRF1 CDH20 C14orf39 TTBK2 ZNF462 JPH1 HTR3B CCSER1 GRIA4 ST8SIA3 SH3RF2 CFLAR LINGO2 SIGIRR ACSL3 SNX29 ANKRD34B SESN3 SH3D19 KCNV1 AGBL4 SLITRK1 ADAMTS16 CNKSR3 SLC22A25 CNR1 KIAA1671 NKAIN2 LYPD1 SNX7 HS3ST4 EXT1 OPTN NTNG1 GSG1L SYT13 PDE4A CCDC3 RAPGEF6 TRDMT1 SLC12A2 TMEM132C ETS2 CLEC2L PDE8B ADRA1A NQO2 FTH1 GOLGA7B SHC3 SAMD3 SEC24D SYN3 HPCA RNF152 WWOX INPP5D MTR PPP3CA NTRK2 NLK NRXN3 GCOM1 TRIM5 TRPC4 NEFL
Column: ALZ-21-e70012-s029.xlsx-S4_AD_Exc_Depleted_Markers-Table_S4_AD_depleted_excitatory_neuron_marker_genes

Genes (1404): PODXL RAB3C PITPNC1 CADM1 WNT7A CLMP SYT14 KIF2A S100PBP PTPRJ C1QL3 GNA12 SLAIN1 VIPR2 EFEMP1 ARG2 MED27 ZBTB20 TRPC5 CBLN2 ZBTB8B PRDM1 VWC2L ELAPOR2 PDE4D DLC1 ETS2 OSBPL3 SLC60A2 AR PTPRA UMAD1 IGSF11 CCDC85A PHKB HACD2 LOC102724197 SNCB PDZRN3 TMEM232 TXNDC16 PDGFD PCDH15 MCM9 SERTAD4 NOPCHAP1 FLRT2 MICU3 ARNT2 SPOCK3 PTGDS CDH22 STXBP5 MYO3A GLDN SYN2 PRKCA PARP12 PDE8B RAB3B CDKL1 MICU1 GABRB1 DPYSL3 PLCL2 MAN1A2 LRP8 GOT1 R3HDM1 CARMIL1 B2M ARSF NCAM2 NBPF11 PHACTR1 FAM133A KCNJ3 RGS8 GUCY1A2 PREX2 PRAG1 ADGRB3 ATP9B NNMT MYO1B KCNT2 CES4A C14orf132 PCDH7 OLFM3 BCL6 PCNX1 SEMA6D SLIT1 RNF152 ROBO2 BMP8A NEK3 CYFIP2 SLC35F3 AUTS2 NR3C2 GPT2 NR3C1 SP8 SPHKAP CPNE7 NAV2 PRR5 MEGF11 RSPO2 PLXNC1 ARSG SCN1A SLC38A6 CCDC148 MYO16 TSC22D1 IGF1 NELL2 EEF2K NEDD4L PCDH10 BTC OPRM1 VGLL4 ETV6 TMCC3 RFTN1 THSD7A PHLDB2 IRF2 NQO2 ETS1 MGST2 ZFHX4 RXRG NOX3 NXPH1 KCNH7 DLGAP3 TBL1X VSNL1 TBC1D32 PIK3R1 EPHA7 CAMK1D PBX1 ELN NTRK3 DYNC1I1 TIAM2 TRMT9B PITPNM3 CFAP46 GRIA4 FMN1 GABRD PCLO ST8SIA4 PATJ BRINP3 ANO1 NBEA HTR5A ZFYVE21 GLYATL1 DOK6 PCDH9 ADRA1A RIN2 AREG TOX3 SCN2A TMEM150C UNC5D ATP11C PDE4B AGBL4 NOVA1 KCNMA1 TRAF5 MTX2 TNR AKT3 PGAP1 ABI1 NRP1 NRSN1 RAPGEF6 TYR SST CACNA1B ABLIM1 HYDIN SOX6 DSCAM PFKFB3 NTRK2 SLC4A4 PRMT8 SLC10A4 TAFA1 PALM2AKAP2 HGF MCTP2 SHROOM3 SANBR ATOSA NACC2 CDH8 ADGRL3 LYPD6 ARFGAP3 SH3GL2 SAMHD1 HPSE2 PLCE1 SLC8A1 ANKFN1 ATXN1 HLF SLC17A8 STXBP5L ASB3 CHST11 ARL9 PPM1H NOX4 TSHZ3 EGFR C2CD2 LHFPL6 DAPK1 C8orf34 MAP6 NTN4 GAD2 MAST4 CABP7 AMY2B TLE4 GNAL RNASET2 ENC1 SLITRK1 SYNE1 ADGRE2 HPGD CHST15 NPAS2 IQGAP2 SLC60A1 GNAO1 KCTD12 RHOBTB3 GALNT7 WNT16 GLDC PRSS12 HTRA1 GSK3B PGM2L1 PLD5 KCTD16 CA10 CNTNAP2 HS3ST2 MAML2 ATAD2B RNF6 SOX11 PKP4 COBLL1 OSBPL8 SMAD9 SYNPR CHRM3 CHRNB3 WNK2 KLF5 CDH10 TRIO CALB1 TTC39C ANKRD18A MIPEP MBP CMTM7 PRELID2 MRE11 RIPOR2 CTNNA3 B3GAT2 RERG CSMD1 BTG1 TAF4B SLC4A10 C11orf58 KLF13 BMPER NECTIN2 TASP1 ITPK1 FREM1 SUSD4 SUPT3H COP1 SAMD13 KDM4B WASF3 SOBP JAK2 FLRT3 POU6F2 IRS1 CACHD1 DPP10 TTC39A CIT CCDC141 OPRD1 ANK3 PPFIA2 ARHGEF10L P4HA2 COL12A1 ADAM23 NGEF PLK2 KIZ OLFML2B COL4A1 PLPP4 CRYBG3 ANKRD28 HEATR4 RNPC3 BTN3A1 CSGALNACT1 PJA2 PAPSS2 NLGN4X LDLRAD4 STARD4 GABRA5 ZNF519 DLX1 TMEM255A TMEM272 KLHDC8A B3GAT1 EPB41L4A NPY1R GPAT3 APMAP ZMYND11 GCH1 CACNA2D3 OSBPL1A SETD7 POU3F1 GABRG3 CRB1 KCTD13 SAT1 SSBP3 HACD3 PRKAG2 ENTREP2 CNTNAP3 SORBS2 RPL17 CACNB4 RALBP1 SFMBT2 SRGAP1 GAP43 SERPINI1 GRM8 COL15A1 CDC73 BMERB1 PRR16 GPI CEP126 ASPM CNTN5 RPS6KA5 APOL6 CNR1 ARX SYT1 HLA-C TMEM158 FAM107A UNC13C CUX2 FAM89A GPC5 NETO2 SLC26A4 CTNNAL1 CCNI LRFN2 ZNF654 SLC36A1 ZRANB3 PRICKLE2 IGDCC3 CDK18 LIPC ST6GALNAC5 RNF144A IL12RB2 GABRG2 LDB2 FAN1 RSPO3 TEAD1 HDAC9 PLCB1 CCN2 NIPAL2 RAP1GDS1 PEG10 GFOD1 NBPF12 RASAL2 YPEL2 WLS ANKRD55 GABRA1 SHOC1 MAF BAIAP3 SMIM43 PLCL1 GRIK4 TENM2 CNTNAP4 OPCML GPR155 VSTM2L SBF2 FBXO31 SLC39A11 EML1 METAP1D SNRK ZBTB8A CACNA1A DCBLD2 CDH9 CHRNA6 ANK2 DPYD GRID2IP ARHGAP24 ZNF124 CBLN4 ARHGAP10 PCSK2 SSTR2 EFHC1 ITGA8 TENM3 SHISA8 XKR4 NPAS1 PTBP3 ARHGEF28 SHISA6 HS3ST4 LAMA3 ARHGEF26 RBBP7 FOXN3 BTN3A2 ABTB3 ADARB1 RYR2 BID ZNF703 MITF CXCL14 LYPD6B RHBDD1 SLC1A1 KIF3A ELL2 PLCH1 NUP42 KIAA1217 GRIA3 RIPK2 MTA3 SYT16 MYO1D GALNT13 ANKRD44 ITPR2 EPSTI1 SIPA1L2 TDRD9 LGMN SLC24A4 SEL1L3 NDNF RNF180 ADRA1D PXN ANKS1B ARHGAP18 LDOC1 RIT2 ADAMTS17 CPLX2 LRRC2 C16orf95 GRIA1 LRRC3B SNX24 CPNE8 CYYR1 SIPA1L1 SLIT2 ANO4 EPB41L4B CDC14B DIPK2A ST6GAL1 EPB41 RIGI GPR158 ARHGAP8 BACH1 TRPS1 IQCJ-SCHIP1 MAML3 DKK2 VWC2 RAB27A SEMA5A MYBPC1 TAFA4 MME DDX5 SVEP1 PAK5 SPANXN4 EDIL3 TMEM63C TRIM2 ARHGAP26 TNKS SMYD2 PRDM5 OCA2 PTCHD4 POSTN CDH12 HS6ST2 MOB3B FNDC3A RAPGEF5 IGSF21 SOX13 KIFC3 ARID1B PTPRK TSPAN11 KIF6 NAB1 HAP1 TWSG1 EML5 KCND3 TMSB4X SMPD3 GPD1L ST8SIA5 KCNQ3 LAMC3 ARHGAP44 PHACTR3 HMGCLL1 CEP83 RGS12 MAN2A1 ENOSF1 OAS3 ZDHHC21 ZFPM2 IGFBP3 LZTS1 MYRIP REPS2 LONRF1 RHOT1 B4GALT6 ZBTB18 SPATS2L NEK1 CAMK4 YJEFN3 GOLIM4 SPTBN4 EPN2 TMEM35A SLC2A9 KCTD1 SHH SPARCL1 LRRC4C SDK2 ABI3BP KLHL5 TENM4 MAGI3 STN1 SCG2 WFDC2 LYPD1 BTBD3 IL1RAP KLF12 PDLIM5 SORCS1 EPHX4 SDK1 PPP1R12B PRKG2 DST GHR HYCC1 MGAT4C TIMP3 SCN9A RNF19A RXRA SPOCK1 DOP1B PRICKLE1 TMEM132C SNTG1 MAN1C1 SLC2A13 PGBD5 SLC25A43 ZNF827 LANCL1 DDX60L SCN7A GRID1 ANKDD1A TCIM LARP1 ZBTB46 MPPED1 WDFY3 NETO1 SCD5 SNRPN CBFA2T2 HHAT KCNMB2 PDP1 PIR IL1RAPL1 NXPH2 FRMPD1 GPR149 DNAI1 LRRC7 EPHB1 KCNE3 UBE3A ANTXR1 B4GALT1 LRRC38 MPPED2 HLA-A GDPD1 KITLG SGCD RBFOX2 PPARGC1A ATP2B2 GRIN3A RGS4 SWAP70 CLIP4 HDDC2 FLNB FOXG1 PLPPR5 COL25A1 SNED1 FOXO1 SERPINB6 ADCY1 C1QL1 LUZP1 GALNT6 RCAN3 ZNF487 FER DPP6 RUNX2 ILDR2 LGR5 LUZP2 KCNH5 RNF150 PKP1 NEGR1 RAB31 SMAD1 PDE10A WIF1 MINDY4 EAF2 ZNF462 BACH2 SLC8A2 SLC9A9 SORCS3 DUSP10 GABRB3 CCNH PREP TNRC6A SYN3 FGF14 NXPH4 TENT2 THBS1 VXN LANCL3 SOX5 SEZ6L SLC25A48 KIF13B PAX3 CACNA2D2 RGS16 FLT3 SCML4 CDH20 GLIS3 WNT7B TSHZ1 GLCE SSH2 IGFBP4 KCNJ5 REV3L MMP17 NAP1L2 ERC2 PAK1 TEX2 PSD3 ATG7 XYLT1 PHACTR2 KIAA1958 BACE2 SVIL NRG3 CNTNAP5 TNS1 ARHGAP32 RUBCNL LIMCH1 HRH2 MOK INPP5J TCAIM DPF3 ABCB4 REEP1 ST3GAL1 GRIK3 PTPRG ATG5 SYT5 MAFB KCNJ6 NKAIN2 GNG2 ADD3 NELL1 TMEM200C AK5 IRAK3 MKX NFIX ZBTB16 IL18R1 ARL4C RIMBP2 CTTNBP2 TBC1D30 ETV1 CACNG4 TM7SF3 LMLN SCAI ST6GALNAC3 CUL3 GFPT2 MAPK4 C3orf70 SERTM1 RGN CACNG5 TMEM64 MACROD2 MARCKSL1 FAM171B NRCAM CLVS1 SND1 MPP7 KCNQ5 VEPH1 COG5 DDX60 NAALADL2 GPR156 HS6ST3 PCDH1 PID1 COL19A1 ADAM33 DLGAP1 DIRAS2 DNAAF4 TRERF1 SYBU HLA-B RYR3 SPATA7 PCP4L1 DOCK4 CLU SHANK3 NOTCH2 CDK17 ADRA1B FUT8 IL20RA SCARA5 ST8SIA1 NFXL1 MTUS1 ADAMTS19 FMNL2 PEAK1 ASTN2 SSBP2 KCNMB4 MICU2 KCNIP4 ELOVL2 RHBDL3 FRMPD4 TRPM2 PLXDC1 ZNF789 ASAP1 GPC6 CNTNAP3C MEPE GALNTL6 DACH2 GRM1 SH3D19 LRRFIP2 PVALB PNPLA7 ZNF292 OSBPL6 CACNB2 PLOD2 JAK1 FNDC1 INPP4B ITGA1 GOLM1 SLC4A8 SLC18A2 ST6GAL2 HCN1 B3GLCT ANKS1A SORBS1 ASAP2 RASA1 LRTM1 SLC5A8 HSD17B4 UBASH3B ASXL3 AKAIN1 DMD SPPL2B ADAMTS6 CPNE4 PROKR2 NUBPL PPM1E TEX15 MAGI2 CACNA1I TMEM168 PRKG1 LHX6 TMEM196 GPRIN3 SESTD1 ULK4 UBE2E1 TAC3 TRPC3 EMCN MAOB ZNF608 NALF1 ZNF536 PLPP1 TBC1D1 CUX1 SMYD3 NECAB2 OXNAD1 HTR4 FANCC MANBA FLT1 SAMTOR SASH1 CDK6 PARD3 APP SLITRK4 FAM110B PACRG MRPL33 ACTN1 VCAN PLXNA4 NFYC TENM1 ATRNL1 PPP3CA MTSS1 LRP1B ZMAT4 SLC22A3 COL23A1 FOSL2 ADAMTS18 FEZ2 SLC24A2 PCDH8 PHYHIPL ARHGAP6 CACNA1G HCRTR2 MBOAT2 SNCG FGF12 POU2AF3 MMP16 HACL1 HS3ST5 HIVEP1 SCGN CNTN1 CNTNAP3B ERO1B KCND2 TPD52L1 ZNF185 NMU KALRN CA8 TLN2 RGS7 PLXNA2 PRRC2C FBXO42 TTC23L GRM7 KIT SIAH3 PLS3 NRXN1 NPAS3 KCNH1 FASTKD1 CFAP20DC EYS IGSF3 NTSR1 SESN3 TMEM178B FHDC1 NRIP1 NLGN1 MRAP2 PPARG PRLHR GALNT10 CCDC200 SLCO4C1 AMPH ARMC2 ZHX2 FAM13A AP1S2 SIDT1 EPB41L1 IQSEC1 TMEM132D ENOX1 KCNB2 ADAMTSL3 DOCK7 STK39 EPHA6 NRIP3 EVL CRACD STXBP6 OLFM1 PROX1 CACNA2D1 KCNS3 VIP RBMS1 COBL KLHL42 CPLX1 KCNC4 SLMAP ZBBX ADARB2 ANKRD6 GRAMD1C KCNJ2 ERO1A DSEL LARGE1 LIFR CDH13 SLC20A2 ITGB5 EXT1 SPATA6 ARL6 BSPRY KATNAL2 MRTFA GRK3 NECAB1 ERBB4 NKAIN3 GSTM5 PIEZO2 ROPN1 L3MBTL4 RNF144B ANKRD12 TJP1 PRKCQ CCDC30 ZNF618 ZNF469 GLIPR1 TUNAR NFIB FHL3 KANK1 PLAGL1 TAFA2 PLEKHA5 DYNC2H1 COA1 COL11A1 CLEC16A PCDH19 KCNN3 ZNF385B TAFA5 GNB4 FRY KIF1A PAWR MN1 SPECC1 SP9 SH3GL3 SLC47A1 ANGPT1 STS PCDH17 EFR3B SH3RF1 TIAM1 ALDH1L1 PKP2 NTM EPHB6 DNER SYTL2 ECHDC2 ECE2 DOCK10 COL4A2 LRRC8B ZBTB7C LRRTM3 ANKS6 NOS1 PTCH1 UNC5C DCLK1 PDE1A KCNC2 MICAL2 ANO5 DAAM1 ADCY2 FBXO40 APBA2 SPNS2 PDE3A TMEM268 PLA2R1 ARMC9 BAZ2B CCNJL CCNG2 SEPTIN11 TMOD1 PDZRN4 EPHA5 RALYL ISM1 VAV3 RBMS3 SPATA6L LMCD1 FGD4 STRIP2 TAC1 SHANK2 LINGO2 SFMBT1 TTC28 TNS3 CMTM8 RRAS2 NOS1AP PTPRM SHISAL1 INSYN2A AMZ1 FAM162B SLC39A10 GNPTAB LSAMP RELN CACNA1E AFDN SCAPER RASSF3 TRIM36 CRYBG1 SULF1 SORT1 PTPRT SHISA9 POU3F4 EREG TRPC4 ZYG11A ANOS1 GALNT14 ST8SIA6 ELFN1 TSHZ2 N4BP2 TUB FIGN MAGEC3 GSG1L ANK1 CPEB2 HECTD2 PCDH20 TEK HTR1F NCAM1 BLM ARHGAP22 DKK3 PTPN20 TBCK KCNC1 PLCB4 GALNT16 CRACDL FHIT LRRN1 TANGO6 ARHGAP20 CHRM2 STARD9 EEPD1 SEMA6A DENND2B SFRP1 SLCO5A1 SLC24A3 ATP10A NPTXR MGAT5B LCNL1 LIN7A HRH1 MED13 ILK PTPN4 PRUNE2 GYG2 LMO3 SLC9A7 PCBP4 PHF24 KIRREL1 GRIK1 GAS2 ZSWIM6 PTPRD PDZD2 GRIN2A BRINP2 MKNK1 CORO2B NME5 FAM167A MSANTD1 ADCY8 BICC1 CD58 PBX4 BASP1 DHFR RCAN2 WDFY2 FBN3 DNAI7 ROBO1 ARHGAP21 ADAMTS12 EVI5 TRIM24 PTH2R TNFAIP8 C11orf87 GALNT17 CNTN3 UTRN BMP2 SLC17A5 EDAR NCKAP5 SUSD1 MYO5B SHB PDE3B NCEH1 CRTAC1 CHL1 IKBKB NWD2 CPT1A GABBR2 GCNT2 UBE2E2 CERS6 PDGFC CXCL12 MRAS TRPC6 NFASC CORO1C POLB CDK8 DTNA IQCH GRID2 ZNF273 LHFPL3 GABRA3 UST RASGRF2 HTR7 EFNA5 PKNOX2 DDAH1 ADAMTS5 PTHLH KMO FAM81A GDA ARHGEF3 CRHBP TGFBR1 EPB41L2 FAT3 HMCN2 EMID1 ALK ROR1 AHCYL2 MGST1 CPNE9 CHCHD10 SLC44A5 SCFD2 GRIK2 GPR137C SYNDIG1L GDPD5 MTUS2 MAP7 PARVB TMEM47 TANC1 CACNG3 AGAP1 NPTX1 ANKRD29 CYTH3 MAGI1 ARHGAP28 NR2F1 PPP2R2B TSPAN18 SLC1A2 MPDZ CDH7 DCHS2 DIP2C KCNK1 TRPM3 GUCY1A1 ACO1 ZNF385D PYGB SLCO3A1 CAMKK2 GLI3 JCAD CSRNP3 TOX ENOX2 NAP1L3 PLPPR1 ECE1 CTBP2 OPHN1 PPL CADPS HECW1 SDHD KCNG2 ZNF704 CLTCL1 KIF26B CAMK2D KCNG3 MEIKIN CFAP69 GSE1 KCNQ4 LRRC1 ABL2 NAV1 FBLN7 DEPTOR RTN4RL1 NME9 SFXN5 AAK1 CDH4 TMEM178A
Column: ALZ-21-e70012-s019.xlsx-S5_AD_Inh_Depleted_Markers-Table_S5_AD_depleted_inhibitory_neuron_marker_genes

Genes (1194): RGS4 LRRK2 MKLN1 ADRA1B SLC5A8 TBC1D5 TIAM1 IL20RA KANK1 CAMK1D CNTN5 BASP1 PROM1 PLCB1 ITPK1 CCDC148 ATP2B2 GABRB3 LHX6 PTCH1 EPB41L2 CTNNAL1 PLCL1 PRKG2 ANGPT1 TEAD1 DCBLD2 ZSWIM5 GDPD1 SCG2 SSTR2 ENTREP2 GAB2 ARHGAP28 THSD7A MAGI2 VWC2L KIRREL1 COG5 SMAD1 SESN3 KCTD12 IGFBP3 UBASH3B PRDM1 CDH22 ARHGAP32 STXBP5L NME9 UTRN ANKRD55 MAN1A2 GPI CERS6 MBP GABRA5 PDZRN4 SYT1 TMEM178B VIPR2 DAPK1 VCAN SIDT1 BSPRY HTR7 SDK1 CXXC5 PDGFC WASF3 KCNJ6 HLF TMEM196 LRFN2 LDLRAD4 GRID2 KCND2 PLXDC1 EPN2 PBX1 ST3GAL1 DIP2C PARD3B GRM7 NOX4 PAPSS2 SMYD3 GHR NALF1 ROR1 RAPGEF5 TRIM36 SFMBT2 TRUB1 STS KCNMB4 ATP11C STIM1 CTDSPL MKNK1 PFKFB3 ASB3 FAM156A IQCH ZNF608 TOX GAP43 MMP16 TAFA4 IL1RAP BAZ2B CNTN1 TRMT9B SAT1 SASH1 CNTNAP3 NPAS1 TMEM132C LIMCH1 CMTM8 MRAS HECW1 CNTNAP3B NR3C1 NELL2 PREX2 RASSF8 KIZ COL4A2 SDK2 RNF152 PHACTR2 RBMS3 RXRG SYTL2 PCDH19 ANKRD6 EPHB6 OSBPL3 POSTN APOL6 KCNH5 SEL1L3 MAFB SBK1 TMEM150C KIAA1958 BACH2 SYNE1 KCNQ5 PTPRK MAGEC3 RIGI SERTM1 LRRFIP2 ANKS6 ADGRL3 SLITRK4 SNCA SVEP1 SLC20A2 SLCO4C1 AAK1 CDK6 ETS2 ATP9B KIF26B SLC26A4 NAV2 OSBPL6 CHRNB3 ATG7 GPR149 SH3GL3 EFEMP1 CHRNA6 AKT3 BMP7 ZNF469 OSBPL8 ADGRB3 MOB3B SERTAD4 PPARG CAMK4 MTUS2 B3GLCT KCNJ2 ZNF124 PRR16 MICU1 CCNI UMAD1 EAF2 ZFHX4 BICC1 ST8SIA6 ATXN1 EXT1 CPLX2 SORCS3 IRAK3 SLC4A10 UNC5C TOX3 KCNJ3 ADCY8 CUX2 ABTB3 PTPN12 DPP6 LYPD6B PARP12 SLC36A1 SEPTIN11 EPSTI1 LMO2 SCML4 RNPC3 PPM1E TCIM MPPED1 DENND2B GSE1 SHISA6 C11orf58 NOS1 PTGR3 GABRB1 ATG5 TSHZ3 ELL2 HOGA1 CUX1 TBC1D30 RSPO2 SLCO5A1 DKK2 HS6ST2 MGAT4C PCDH7 BRINP2 ZBTB46 ERC2 TNR SYT14 OCA2 CPT1A ASAP2 EREG CDHR3 LINGO2 ZNF703 ZNF292 KLF5 ARHGAP10 PLS3 ZBTB18 SCRT2 ARHGAP20 EMID1 CCDC30 TMEM132D GLDN POLB RYR3 NETO1 HIVEP1 MID1 ANKS1B CEP83 KCNMB2 AKAIN1 SP8 KBTBD12 MAN2A1 RALBP1 PCDH20 GLIS3 NLK CACNA1B RAPGEF4 FLRT3 CHST3 CACNA1I ARHGEF26 SIAH3 ANO6 HTR4 GPRIN3 PPARGC1A CDH4 STXBP5 PPM1H DSCAM KCNE3 FAM13C AFDN MAGI3 ICA1 CRYBG3 GALNT16 TMEM178A ANKRD44 HLA-B KCNIP4 MED27 BTN3A2 CACNG4 EEF2K JAK1 LIN7A CFAP74 DOCK4 CDH13 MINDY4 NFIX CPNE7 ZNF385D SIPA1L2 PDE8A DKK3 STK39 TSHZ1 THBS1 CARMIL1 PARD3 WIF1 SAMHD1 RCAN2 NETO2 IRS1 TRPS1 IGDCC3 ARSG HDAC9 MBOAT2 RNF150 ENC1 GNG2 FAM167A PDZRN3 ASAP1 OPCML LGR5 MME OPRD1 ABL2 LDLRAD3 TRERF1 NMT1 LRRN1 PTPN4 VASH2 TAFA2 PCLO LDB2 ADK GPT2 CNTNAP2 TENM2 SPATA6L PKP4 TGFBR1 B4GALT6 SMPD3 MOK KCNQ3 ST6GALNAC3 NOX3 TGFBR3 NEGR1 PKP2 TMEM168 DRP2 RAPGEF6 NPTX1 OPRK1 DIAPH2 GLIPR1 GRIN2B MAN1C1 CFAP251 GRIA3 ARHGAP21 CBFA2T2 LUZP1 CDKL1 MEGF11 TTLL9 ZNF789 FRAS1 PGM2L1 SMYD2 CACNA1A NEK3 DDAH1 PAK1 COBL RALYL IL12RB2 GABRD RYR2 LONRF1 MRAP2 RHOT1 REPS2 ARHGAP22 GRAMD1C NBEA PDLIM4 PLCB4 WLS CPEB2 CUBN NTRK3 PALM2AKAP2 DDR2 RASGRF1 KCTD13 VEPH1 MADD MAPK4 GRIK3 C3orf70 SORCS1 DTNA BID KLF12 IL18R1 PDE10A PNPLA7 FBXL7 TAFA5 PHACTR1 PGBD5 PDP1 ZNF385B ZHX2 SRGAP1 PLOD2 LIPA PCTP ZSWIM6 C16orf95 LANCL1 CIT SLC25A43 SUSD1 KCNG2 GALNT13 ARHGAP44 CDK8 TOGARAM2 ATRNL1 MYO1B GUCY1A2 MICAL2 ST6GALNAC5 GCNT2 ENOX1 GSTM5 PDZD2 CORO2B PCDH17 CLVS1 SPECC1 RXRA RAB27A BAIAP3 SRRM3 SLC8A1 NRP1 NFYC PRICKLE2 ANKFN1 PMEPA1 DDX60L CCDC200 CRACD UNC13C CRB1 LAMC3 NKAIN2 EML1 RAB37 PTPRM ITPR2 RASGRP2 GABRG2 NMU TDRD3 ANTXR1 SNTG1 GNAO1 TAF1B CNTNAP3C TTLL11 SLC17A8 NQO2 MEPE RAP1GDS1 DPP10 CADPS ZNF462 GRM1 SHANK3 FBXO15 SLC39A11 PTCHD4 C1QL1 LYPD6 DEPTOR PDGFRA FHIT CLEC16A PTPRU PGAP1 TSPAN18 GRIA1 FOXN3 FREM1 FBLN7 PHLDB2 DYNC2I1 RIMBP2 GAD2 FBXO31 AMY2B CSRNP3 CHST9 PVALB IGSF21 GPD1L PID1 ARID1B ZNF710 MYRIP PRAG1 DHFR KITLG SNX24 GLIS1 TM6SF1 CFAP69 VSTM2L C8orf34 CPNE8 ARNT2 C14orf132 ZMAT4 SLC9A9 ELOVL2 PTHLH PKIB PDE7B RAB3B WNK2 ERO1B LMO3 PCP4L1 PRICKLE1 RALB CXCL14 TRAK1 KHDRBS3 EPHX4 EFR3B COL12A1 ANK3 PPP3CA FOSL2 RHBDL3 FMN1 EEPD1 BACE2 NUBPL TANC1 AK5 KIT NCAM1 CACNA1G PHYHIPL GALNT17 ADAM33 ETS1 DNAJC3 PREP NOVA1 DMD ANOS1 SLC1A1 SCARA5 TMCC3 LHFPL3 CYTH3 KCNT2 IQCJ-SCHIP1 NRSN1 IFT88 CCDC144A ZNF519 GRIN2A CAMKMT SHISAL1 ADARB2 B3GAT2 TRIM9 CHST15 CHRNA2 PLEKHA5 ENOX2 ANKS1A TMOD1 SPARCL1 RTN4RL1 TNIK GDA PCNA CRYBG1 SLC1A2 ZC3H8 NRIP3 UNC5D PITPNC1 PCDH15 SLC22A3 FEZ2 FRY EDIL3 PIEZO2 ZBTB16 MAF LBH PTPN20 CES4A NOTCH2 ZBBX NRCAM GPR156 TTC39A PRMT8 SEZ6L SLC24A3 PTBP3 LRRC37B NKAIN3 IGF1 STARD9 CDK18 SEMA6D SLC2A9 HECTD2 SND1 NWD2 SLIT1 DCHS2 MPP7 KCTD1 RGS12 NCEH1 ANK1 SNED1 CBLN4 SIPA1L1 TRPC6 CNR1 CSMD1 PPFIBP1 ST3GAL4 MAML2 TENM4 LRRC4C PHACTR3 NTNG1 OSBPL1A RIPOR2 MYO16 NDNF RNF180 RGS16 ENOSF1 NLGN4X SCAI SPAG1 ADCY1 DNAH6 SUPT3H FHDC1 EPB41L4A HS6ST3 SEMA6A PTH2R CPLX1 ZBTB8B MPPED2 SNRPN R3HDM1 MACROD2 RPS6KA5 RRAS2 HMBOX1 GRIK2 IGFBP4 POT1 IRF2 TASP1 PDE3A LCNL1 NLGN1 ATOSA GNB4 GRAMD1B ASPM ARHGEF2 ADARB1 RBMS1 GABBR2 KCNH1 SERPINB6 TMBIM4 FIGN RIN2 DLC1 PCDH8 ITGA8 NECAB1 SLC18A2 TRPM2 COL15A1 SORBS2 GLI3 NPY1R SORBS1 RNF144B CHN1 RASA1 RHOBTB3 RHBDD1 NAV1 CCN2 ERBB4 YJEFN3 CPNE9 NAA16 KCNK1 ANKRD30BL TSHZ2 ARHGEF28 HSPA12A MAP7 ADAMTS19 EPHA5 GRM8 DAAM1 LRRC38 DZANK1 EFNA5 LRP8 KIFC3 RUNX2 CHRM2 LGI2 BMP8A FAM133A TMEM200C SLCO3A1 IGSF3 GABRG3 PTPRD KCNB2 TNS3 KATNAL2 ST8SIA5 EPHA3 ADGRB1 RIT2 BLM VSNL1 HYCC1 DNER RNF19A MED13 NACC2 KCNMA1 CABP7 MITF HIPK2 POU3F4 CA8 TTLL7 INPP4B KLHL5 CYRIB COL23A1 TBCK WNT16 NEDD4L COL11A1 PDE8B BTBD3 NCAM2 HTR1F KCNC2 INSYN2A PCDH10 LARP1 DOCK10 PPFIA2 BRINP3 TLE4 COBLL1 FAM227A KCNH7 PKNOX2 SYT16 TAC3 VIP CRACDL ACTN1 AGBL4 RASSF3 ARL4C SPATA6 SHROOM3 IL1RAPL2 TENM3 HRH2 CCDC85A PPP2R2B CHRM3 TNKS B3GAT1 CRTAC1 SCD5 MYBPC1 FAM20A ST6GAL1 PLXNA2 DNAH7 INPP5J XKR4 NXPH4 NPR3 IDH3A NECAB2 TRPM3 CACNB4 PLAGL1 SLC24A2 GAS6 CLMP ZBTB8A ELMOD1 PACRG L3MBTL4 BPTF PLXNA4 PHF21B CNTN3 ZNF536 CNTNAP4 MAP3K5 RNASET2 ADCY2 HMCN2 GAS2 FMNL2 PTPRG PITPNM3 COP1 CACNG5 SSBP3 KCNS3 C1QL3 TNFAIP8 RASGRF2 TRIM24 NAALADL2 PLPP4 ANO1 PIK3R1 TEK SPOCK3 SORT1 CACNB2 GALNTL6 MRTFA TMEM47 CHST11 UST SULF1 NME5 SOX5 EPB41L4B GALNT10 SETD7 ECE1 ADAMTS5 KALRN TRAF5 GRIK1 COL4A1 CCNG2 TRIM2 DIRAS2 CACNA2D2 AR CTBP2 ZNF704 LAMA3 SLC25A48 HOOK3 ERN1 PDE4D RFTN1 SGCD MTX2 MFSD11 TMEM185A GRID1 SUSD4 NELL1 CDH7 TTC39C KIAA1217 ARHGAP8 TMEM255A LUZP2 GNAL AHCYL2 TCAIM AUTS2 POU3F1 OXNAD1 CDH20 ANKRD29 KCNG3 CALB1 EPB41 CACHD1 NTM MYO1D BMERB1 SOBP NNMT PLCH1 NCKAP5 PAWR SOX11 DLGAP3 SPOCK1 DLX1 SLC35F3 TTC38 CRHBP TLN2 FAM89A ARL6 FBXO42 GRIN3A SLC6A11 PRKD1 BMPER SFXN5 KIRREL3 PRDM5 NPAS2 PCSK2 PALLD NRXN1 N4BP2 CDH12 AP1S2 DCLK1 GRK3 HS3ST2 RELN NCR3LG1 TRPC4 ARHGAP18 PRKCA EPHA7 KMO TMEM131L ADAMTS17 SCN7A MYO5B LARGE1 SESTD1 NTN4 FASTKD1 ST8SIA4 GRIK4 HGF GOT1 ZBTB20 CHST6 NGEF ASTN2 LRRC7 LZTS1 KCTD16 MCTP2 KCNN3 TENM1 KCND3 ERC1 ARHGAP6 NRIP1 SFRP1 DNAJC21 COL19A1 TWSG1 CPT1C XYLT1 TIPE3 DSCAML1 ASXL3 PLCL2 KHDRBS2 ARX KLF13 OPRM1 LSAMP NPTXR SERPINI1 IGSF11 SLC60A1 TIAM2 MAST4 PATJ SSBP2 ESRRG ZFPM2 ABI1 PIBF1 DNAI1 LRRC2 CLASP2 MDGA1 FOXO1 TRANK1 AMPH GPR158 SWAP70 AGAP1 TYR PEAK1 ITGBL1 PLCE1 NXPH1 STRIP2 TAC1 OLFM3 CSGALNACT1 LRP1B LRRC3B ITGA1 SHB FRMPD4 GPAT3 RAB3C ELN TBL1X RBM20 PDE3B NR3C2 RGS7 SPATS2L CACNA1E ANKRD18A ANK2 PRKG1 PCDH9 NPAS3 FAM81A FLRT2 RNF6 ANKRD12 FGFR2 ADRA1A ETV6 WDFY2 PRLHR TMEM64 HRH1 LMCD1 SLC24A4 SH3GL2 BTN3A1 KIF2A ZNF107 SYBU SPIRE1 KLHL42 RERG SYNPR SOX6 EVL SSH2 FAM162B MTUS1 PTPRT DSEL CCDC146 CCNJL SFMBT1 NAP1L3 STXBP6 PDE1A EGFR LRRC1 GCH1 DIPK2A JCAD ARHGEF10L EPHA6 CACNA2D3 NXPH2 CC2D2A CD83 SH3D19 FGF12 FOXG1 PRELID2 HS3ST5 MGAT5B ARHGAP26 FLNB FAM107A PLXNC1 ARFGEF2 FLT3 ANKRD28 SCGN GPR137C SYN2 ATP10A SLC47A1 HHAT LGI1 JUN VAV3 TXNDC16 SVIL NXN NIPAL2 PAK5 FGD4 SYN3 BTC ELAPOR2 NRG3 RAB31 ST8SIA1 VGLL4 RUBCNL CAMK2D GALNT14 ROBO2 IQGAP2 TRIO TPD52L1 SMAD9 CDH10 IQSEC1 DPF3 PROX1 MRE11 CDH9 SLAIN1 OPHN1 MAP6 PLD5 MN1 FGF14 REV3L GPC6 PXN HCN1 MANBA SCN1A ARHGEF3 ZNF273 NFIB CEP152 GFOD1 KIAA0825 RGS8 SPHKAP UBE2E2 ADAMTSL3 ZNF487 PBX4
Column: ALZ-21-e70012-s013.xlsx-S6_DLB_Inh_Depleted_Markers-Table_S6_DLB_depleted_inhibitory_neuron_marker_genes

Paper: PMC12061851 (part 1 of 5)
